Paper: PMC6161801
Source: Rummagene, which extracts columns of genes from supplementary tables. Genes are given as human symbols even where the study used another organism, and not in the table's order.

Column: oncotarget-09-33258.nxml--Parameters
Caption: KRAS and TP53 hotspot mutations, we identified KIT, EGFR, PIK3CA, c-MET, BRAF, STK11, ATM, CDKN**2**  The concurrent hotspot mutation / gene variant statusKITEGFRPIK3CAc-METBRAFSTK11ATMCDKN2AAPCKDRCTNNB1SMOFBXW7ERBB2ERBB4IDH1SMAD4FGFR3FGFR2AKT1JAK3NOTCH1PDGFRAFGFR1GNASNRASABL1RET*ALK*HNF1AMLH1RB1
Genes (31): AKT1, PDGFRA, SMO, GNAS, CTNNB1, BRAF, RET, FGFR1, CDKN2A, JAK3, NOTCH1, ALK, FGFR2, KDR, SMAD4, EGFR, ERBB2, ERBB4, ATM, APC, FBXW7, NRAS, PIK3CA, FGFR3, STK11, RB1, IDH1, MLH1, HNF1A, ABL1, KIT
